Source: Rummagene, which extracts columns of genes from supplementary tables. Genes are given as human symbols even where the study used another organism, and not in the table's order.

Genes (6): TMEM119, CXCL1, GAPDH, CCL2, IL10, IL6
Column: nihms-1866963.nxml--Target
Caption: Scientific. Real-time PCR was performed using TaqMan Gene Expression Assays (Applied Biosystems-Thermo Fisher Scientific, **Table 2**)  List of TaqMan probesGAPDHHprtIL-6TnfIL-1bCCL2CXCL1IL-10TgfbTMEM119Aif1

Paper: PMC9903215
